Paper: PMC4653619 (part 1 of 6)
Source: Rummagene, which extracts columns of genes from supplementary tables. Genes are given as human symbols even where the study used another organism, and not in the table's order.

Column: srep16882-s3.xls-Fig2_18_48_h-id
Caption: Supplementary Table S4
Genes (1874): ERAL1, SKP2, CES3, HSPA1L, EYA3, BLTP3B, PDHX, RNASET2, CCDC150, JMJD6, SPATA13, ABHD12, MCEE, GOSR1, IL2RG, RPL18A, FBXW7, PTGFRN, TTI2, FES, KCNJ5, ATP2C1, PNKD, SLC22A4, FXR2, CD300LD, POLR2L, GNA15, IDH2, IDH3G, AFF4, HLA-DMB, AK1, MFSD2A, MARCHF6, TP53BP2, CHMP5, KLHL5, PABPC1, CDC25B, DIRAS2, ZNF319, CDK10, LY6E, ZC3H6, CATSPERG, PHETA1, CORO2B, GRINA, ARHGAP32, GEMIN7, SHB, ADGRA2, ARV1, UBE2Z, SPECC1, SYTL4, TMEM26, CAT, SLC36A4, RETN, GCLC, PROB1, MMP8, BOLA1, RPL18, TMEM74B, LRCH4, CCL13, ZBTB38, DAXX, CDPF1, ATP13A3, CBX1, BAZ1A, OSBPL7, AMPD3, ACVRL1, RNF125, ZNF276, CD300LF, NAGS, FCAR, CDCP1, FZD7, BLNK, CAMK2D, D2HGDH, NRIP3, SMPD3, ADAM10, SAMM50, SDC3, CRISPLD2, PTGIR, ATF6, SUCLG1, CD320, FLNA, KLHL6, RIPOR3, TNNT2, SH2B2, HIGD2A, RPL38, ITGA4, PACSIN2, KIF3B, HEXIM2, UAP1L1, TPST1, PHLDB1, MT2A, CFAP61, IL17C, ARFGAP3, MAGI2, CUTA, PAQR8, ATOSA, TTC7B, LMTK2, HGF, PEX13, CCDC180, TLR7, CHIC2, MLYCD, MINK1, PDGFRB, CCNG1, RPSA, TRAF5, FURIN, TFAP2A, FUCA1, RHOU, CCDC88C, PTGER2, ABI3, AP1B1, ZNF365, THG1L, LMO7, CFAP70, AURKB, NFKB1, RELB, TLR2, STXBP5, SPTBN1, KIF22, NDUFV1, NECAP1, ZNF530, UBE3D, SLC49A4, GCNT1, MPST, RCBTB2, OXSR1, BCL6, HERPUD2, EIF2D, CDCA7L, KRT7, C2CD4A, ATN1, RPL36, EML4, MAP2K3, GUSB, PILRA, LEPROT, CAMSAP2, PLCB2, IDS, ZFHX2, REPS2, SLC23A2, GDPD1, TWSG1, S100A9, BCS1L, CDC37, CYP3A5, CEACAM19, LPAR3, SEC24A, AMDHD2, FADS3, AGRN, CD302, DPCD, SERPINE1, RSPRY1, NUDT16, GRIPAP1, WASL, SCARF1, TACC3, LPAR2, ARMC6, PPIA, HECTD2, MXD4, C9orf72, DIP2B, CKAP4, ADK, GATM, C3AR1, KDM2A, TBCD, CCDC149, ANXA9, GARNL3, SDE2, GTPBP6, CLEC1A, ACRBP, NFKBIE, PTPN12, NDUFB10, EMILIN1, PACS2, VRK2, ME3, NT5E, MRPL48, SCAI, S100A4, MRO, S100A8, WDFY3, MZT2A, RAB35, DGCR6, ATP6V0E2, TOMM20, PRDX5, CDCA3, EIF3K, HPGDS, SPOPL, TMEM86A, MEDAG, PMVK, CCDC152, ARHGEF39, CCL7, SPRED3, FBXO43, UBAC2, ITGAE, ATP5MC2, GPD2, CD48, CES1, DYNC2I2, RPLP2, FICD, RPL8, AR, PPM1L, SYNPO2, PSEN1, MPC1, CHTF18, ARL13B, RPLP0, RAB29, CCN3, MICAL1, AZIN1, RPL4, RORA, COL4A2, TANK, PPA1, RNF24, GNA12, MICAL2, ENTPD4, ZDHHC23, RFTN1, LETMD1, IQGAP3, ADAMTSL4, RASGRP1, TVP23B, LRRC45, NFYA, NR1H3, SUMF2, SLC25A10, NECTIN1, VAMP4, SLC46A3, UQCC5, HYCC2, AFDN, SAE1, PRKAA1, POLB, HSD11B1L, SUV39H1, HACL2, USP11, DENND6B, ZBTB37, UBE2D2, TMT1A, DNAJC18, ARL6IP4, RAB24, PF4V1, MCCC1, CDYL, DUS2, IL21R, MMP9, RAPGEFL1, CDKN2C, SMYD3, VCF2, CYP1B1, RPS11, SLC25A28, HS6ST1, ZMIZ2, RPL10A, LRRK2, TYMP, EIF3E, DPP7, XIAP, CCL24, SARS2, AHCY, CALM2, ANAPC7, ARID3B, DPM3, MAPK12, TRAPPC6A, FUZ, ZBTB10, BHLHE41, SEC11A, TSPYL5, PTPN9, GPANK1, PTPRJ, EPM2A, ZNF480, LRCH3, ZNF766, CD82, DGCR6L, PMF1, SIVA1, NR3C1, AOX1, GPD1L, SLC43A1, TLR1, CPSF1, TBC1D23, RNF41, TBC1D30, ADGRG1, OSGEPL1, FOXRED1, NTN1, GPR84, ALPK2, RPS10, ZBED3, C1orf122, ACP3, THAP8, SLC33A2, AIFM2, SMPD2, TESPA1, E2F3, ATP8A1, REXO5, UBAP1, RPS27A, JPH4, FAM8A1, TEDC1, PNMA1, GLDN, PHLDA1, AP2A2, CNIH4, SHMT1, A4GALT, RPL39, SSC5D, DGKA, ZBTB43, ABTB3, TMEM45B, PLCXD1, LYN, PLA2G4E, PLXNA1, PRADC1, XPNPEP1, RAB32, KCNE5, RPS6KA4, HDHD5, DLEU7, ACAT1, COX6B1, ZFAND3, MREG, INPP4B, ASB14, ITGB5, SNX10, STX8, TMEM35B, AMZ2, PPP1R3E, MT1E, SLC2A4RG, CD36, MRPL41, ARK2N, ZNF74, NUP85, SLC9A9, GGT7, PIK3AP1, ZNF521, SNRNP25, SPC24, IL4I1, ENTPD7, NDUFAF8, SRSF12, STK17B, AVL9, KDM2B, MELTF, TNFSF13, MBOAT1, ENO2, CDC40, RPS16, PICALM, SLC26A9, NPDC1, FOXF1, TREM1, SRGAP3, UACA, GGN, KDM5B, WNT5A, TOR1A, GRHPR, CD7, SNX20, RAB3IL1, VCF1, TTC7A, SLFN13, BNC2, TMEM256, CLSTN3, SPAG8, ELAC2, MCEMP1, SPTAN1, PANX1, NDUFB11, TGIF1, DCXR, ACOD1, ZSWIM4, HEYL, RPL34, IRAK2, EAF1, MINPP1, ABI1, RNFT2, DVL3, CHST2, RPUSD4, MAP3K4, SAMTOR, TEX264, MED13, SLC35F6, CEACAM3, CMTM6, AZU1, TIMM13, SLC71A1, GLTPD2, PPP4R1, GAREM2, SETD1B, PRRG1, PGD, ACKR3, PHYH, BCKDHB, MYADM, CYP2S1, CRKL, NREP, ZDHHC5, NCAPH2, SLC27A5, EHMT2, SLC37A2, NUMB, IFNAR1, HIVEP1, ZNF446, QPCT, EDA, PPP4R4, EIF3F, FECH, RPL15, SMURF1, ACVR1B, PDE9A, KPTN, TECPR2, NFS1, NUDT1, DBN1, SPIDR, DVL2, CCND3, HIRIP3, SPRY1, MSH5, CYP2U1, SORT1, PRRT2, FEZ1, DNPEP, PNPLA1, LMNA, UST, ZMAT3, ARMC2, NAA30, CRHBP, NOTCH3, EEF1B2, PTPN18, ECSIT, ILDR1, FERRY3, MXI1, TMEFF1, RASAL2, ASAP2, PGGHG, TDRD6, ABCB8, KCNAB1, WWP1, RPS6KB2, ARHGAP4, COMMD9, BEST4, CCDC93, COX4I1, ITGAV, PYCARD, NPRL3, HOMER2, GSAP, RPS19, TIMM9, PKD2, BEAN1, MBNL3, RPS21, RPL26, GNA14, PEBP1, CD226, C11orf86, COMTD1, CSGALNACT1, SLCO3A1, LMO2, GCDH, RPS3, FDXR, PPP1R1A, UBXN2A, CADM1, RPS27L, LAMC1, TMEM273, PDPN, MAPRE2, MANEAL, PTAFR, SORBS3, SCG5, SESTD1, PTPN1, POFUT4, CDK4, AFMID, CHST15, PYGO2, SAMD14, VASN, JPT1, GATD3, FYN, SLCO5A1, BTF3, SLC25A38, LPAR6, THRA, YME1L1, TEAD2, TIGD6, PAQR7, PLPPR3, ATP6V1H, MOB3C, SH3PXD2B, NCEH1, OSGIN2, NIBAN2, CHID1, MARS1, CXCL6, LANCL3, NLN, SMCO2, BRD4, GTF2E1, ARL2, ERMN, LYPLAL1, MS4A6A, NFATC2, GABPB1, SLC12A7, NRM, OXA1L, SLC25A5, SLC28A3, RPUSD3, PTGDR, MAGEH1, PYROXD2, SF3A2, TESC, C21orf58, NOD2, ATP2A3, SERPIND1, YIF1B, MT1B, ZNF544, DDX59, SPRED2, ABCB9, DDX49, DPYD, RPL5, HEATR6, SLPI, MAP4K1, FAU, SLC25A40, SOWAHC, TWIST1, CFAP58, IRS2, CRACR2B, KCNQ1, SHROOM3, ZSWIM7, YBX1, ZNF655, ZNF90, ITSN1, RPL7A, RNF145, TDRD7, PIDD1, TRIM16, PDK1, RPL13A, ADISSP, PROCR, SCAMP2, HADH, ZMYND10, OLR1, CMTM7, SHLD2, RPS12, LY86, RPS5, CDA, C1RL, PRKCD, DOK6, C1orf35, GJD3, TTLL3, RPS23, GZMB, MGST2, CRABP1, RPS6KL1, FSTL3, CRIM1, HS3ST3B1, PLCG1, KHK, MGAM, PTPRE, KIAA0930, KREMEN1, PF4, ABHD11, IL1RAP, TNNI1, SLC7A5, RPL22, RPL23A, CD14, PIP4K2C, MN1, PSMD11, TSKU, TMSB4X, RPL39L, CHRNE, CARS2, SIT1, AP1G1, OSMR, MTHFS, ERLEC1, TIMP1, QSOX1, STN1, PIAS3, AFG1L, ARRDC3, TUBGCP2, SPHK1, OLFML3, ACAP3, AGFG1, AGTR1, HINT2, APBA2, MRPS18B, PID1, AOC1, DPH5, TGFBR1, CD300A, GPR155, BCL10, SERPINA1, AIFM3, NAP1L4, TIMP2, PRR16, ADGRG3, DECR2, DAG1, CCNY, YIPF6, STK35, CHST13, UBXN11, YAP1, SLC11A1, RAB3A, EDEM1, S100A12, CZIB, MARK2, LUM, PIK3C2B, CC2D2A, ZSCAN25, GXYLT2, GRAMD4, GJA3, OSGEP, HAGHL, GLT1D1, ZFHX3, SIGIRR, CNOT4, DNPH1, ANAPC13, GCLM, PARL, DHFR2, SGF29, ANP32B, UNC13A, ATP11B, ITGA5, FBL, CDC42SE1, SLC35D1, CAMKK2, ZNF519, RAI14, CCDC125, DOCK5, RPL37, RAB13, SNX5, GYS1, RPL13, ANKRD18A, FPR1, PDE7A, CDK2AP2, VEGFC, TLE4, SLC2A1, CYTL1, PHF1, MEGF9, ENC1, PSMC1, PAPSS1, EFNA5, PAG1, CYBB, RGS18, LPCAT4, BMPR2, ANPEP, ABCC5, MEIS3, RPL19, TBC1D9, TECR, M1AP, ZNF512, NAV2, PIMREG, NKG7, MARCHF3, IL6ST, ACSS1, RAPGEF1, USP6NL, PMPCA, MBOAT7, IRF2BP2, PDHB, KLRG1, KLRK1, ZNF491, CD53, SGCG, PON2, TM9SF4, GAS6, FBRS, PDE4A, SNX24, CHPF, CLEC6A, SERPINA9, EIF4B, RPS3A, HACD1, PTEN, ACTMAP, STX17, ATAD2B, SLC2A8, LRRC38, RPS18, CLTA, CLEC17A, SRXN1, TXNDC16, TREM2, FARS2, DPEP2, LRP12, RFX2, HMGN3, LCP1, KIFC3, NUP98, SLC39A14, CD38, TPCN1, CHST11, CDH24, TMEM242, RAB8B, RTL3, CRTC3, RPL23, MSR1, RACK1, DAB2, H1-0, OLIG2, MGAT5, TNNI2, RIC1, HCRTR1, MAOB, FLI1, FBLN5, NFAT5, NUDT5, BPHL, SLC12A6, CSRNP2, ARHGEF2, RILPL2, NAGLU, PQBP1, PLEKHO1, VAMP8, TTLL4, RPL30, FAT2, TOP1MT, STAU1, RALGPS2, ACO1, CENPF, ATP5ME, UQCR10, CELSR2, APP, RPL14, KLHL28, INKA1, CMIP, EIF2S3, RNF175, VSIG10, SLC4A8, ARPC1A, ABLIM3, LAMA5, CIAO3, PRPF3, LRRC32, ITPR2, VAT1, MEF2C, PLOD2, FBXW9, NFATC3, C22orf39, TNFSF8, MUCL1, HSD17B8, TMOD3, TEAD3, ATP5PO, CCDC78, CD300C, STMN1, ANKLE2, TJP1, DCPS, TMEM165, APPL2, CREB3, PTPRF, HNRNPA1L2, FBXL20, COX5A, GPR107, PLEKHM3, CCDC191, DYRK4, ATXN7L3, SIRAL2, ASRGL1, ATXN1, ITPK1, ETV3L, AP4S1, GOLPH3L, ECI1, FBXO9, AIFM1, SLAIN2, HTRA1, ANAPC11, MUC12, OSBPL1A, SAMD8, PRKX, SLC12A9, PJA1, DLC1, MLLT11, RTKN, WARS2, TRAPPC2L, RPS14, KIF1B, RAP1GAP2, TARS3, VWA8, PDLIM7, SELENOM, ST3GAL1, AHR, RNH1, LIPA, RAB33A, SETDB2, GFAP, SETD5, GLYR1, SEMA4C, EIF2B1, ESPL1, ADORA2A, C8orf76, SELENOS, IL32, AKR7A2, FNDC3B, CFH, TTYH1, CTNNBIP1, ANKRD9, CRACD, PECR, CILP2, PDE4DIP, SUSD6, TRIP12, GSK3A, IRAK1, SLC43A2, TMEM37, IL13RA1, GAMT, QARS1, RPL31, BEST1, ALDH7A1, JAG1, ASIC1, MTRF1, ZNF443, PNP, B9D1, RPL3, ANXA4, ITPRIP, FMNL1, RASSF1, CLEC12A, ITGA6, RFFL, MAPRE3, MYO7A, ITPR1, GK5, FCRL6, CHAC1, RCN3, RNF26, EPB41L3, RNF167, CCDC69, NT5DC1, MAFF, SLX4, ALDH1A2, COX5B, RPL27A, LGMN, UBE2K, MRPS9, PRKCH, TLE1, FBXW5, JAK1, SLC11A2, ASPSCR1, SLC9A1, ERP29, PAAF1, BCR, LIG1, PSTK, ASPHD2, EIF4EBP1, EMC9, TMC6, NHSL2, ITGB1, RPL29, PHF19, CHRNA10, RHOBTB1, PSMG4, NDST1, ATOSB, LUZP1, CD9, NAGPA, TNIK, RPS8, CLN6, HEBP1, DMXL2, VLDLR, LTA, GASK1A, PCED1B, EDEM2, KAT2A, CHPT1, MIER1, CAMK1D, CCDC61, SEMA4G, RENBP, LSP1, POPDC3, BAZ2A, PGAP3, IGF1, RPL7, IGFN1, FOXD3, RPL17, OSBPL5, WIPF2, DCPH1, EFNA1, NTHL1, VASP, MOB1A, WDR62, AIG1, PANX2, PLEKHG2, TSC22D1, ETF1, GLUD1, TMIGD3, MRM3, ITFG2, ENTPD6, PCCA, AKIRIN1, ABCA1, H2BC4, PIK3CB, STAB1, MAP6D1, NCAPD2, NCOA1, GALT, NDUFB7, PMFBP1, SLC25A25, DPH3, SYNE1, ARRDC4, TMBIM1, TMC8, SLAMF8, MIF4GD, KLHDC3, SORL1, SEMA3C, TRAIP, ANXA2R, STK17A, MGMT, H2BC11, DDB2, MAP2K1, BRPF3, TEDC2, COLGALT2, NCOA3, THBS1, NDUFV2, FAHD2A, CPVL, CHST3, JAG2, GAS7, LHFPL6, ADCK2, PHF21A, ORAI2, CBY1, MRC2, ZHX3, RPS6KA2, CROCC, MSL1, CD244, SLC40A1, LDHB, ZC3H12C, ZNF207, AKNA, GTPBP3, ABHD15, TMEM186, DIAPH1, MTMR3, TNFRSF21, IL16, BLVRA, NDUFS6, CCL2, ABHD14A, NCF1, OGFOD3, ABCG1, VARS2, MAP1LC3C, ALOX5AP, CRIP1, CENPX, EHHADH, BMERB1, ELAPOR1, CKS1B, PFN2, USP32, SV2B, GREB1, ZFYVE21, TNFRSF4, YRDC, RGS10, ST3GAL2, KCNJ15, ADPGK, USP36, ATP11A, SPATA7, METAP1D, RPL32, ST6GAL1, RAB40B, MCMDC2, ZCCHC24, KLC2, LRP3, SPIN2B, EEF2, TMEM150B, ZNF185, TRPM4, USP6, ZBTB17, ADARB1, NHLRC2, EPS8, FAXDC2, SLAMF9, NPAS2, GSTM2, SAYSD1, HIPK2, CDT1, CCDC88B, EPM2AIP1, BRICD5, HDDC3, LRP4, ADGRE3, FAAP24, ZNF697, NACC1, ELMO2, CD180, IDH3B, IGSF8, DGLUCY, GNGT2, MIPEP, ALG11, NIPSNAP2, LRRC61, MLST8, RHOBTB2, STX12, HMOX1, MAPK14, SEMA4D, SMAD9, PCSK5, OSBPL3, FNTA, GTPBP2, SOAT1, DRC10, SNCG, CARMIL3, IL3RA, NFKBIB, CERKL, ANKMY1, ULK3, GSK3B, TPRG1, OAZ3, AK4, SLC25A6, TSPAN32, DTYMK, ITPR3, SRD5A3, RPGR, NPTN, SEC16B, TRIM13, GCHFR, ZNF837, IAH1, CCSER1, ARID1A, COX6C, BICC1, CCDC102B, POLR1D, EFHD2, MBD2, RELA, UBE2D1, PRDX2, MAPK8, TBC1D4, GLRX, ZNF469, OIP5, FBXL4, ADGRG2, RNF144B, FST, PDGFB, TPST2, SPRING1, DTX2, COL24A1, STK33, THEM4, CENPM, CCDC170, CSGALNACT2, REEP4, FIRRM, NF1, ADCK1, MEI1, GPR153, ABCB6, S1PR3, NDEL1, ADAT2, NACC2, NME4, POU6F1, C8G, GMDS, GLTP, SNRPC, RPS7, THADA, AQP3, ANKRD42, ABCC6, SYNGAP1, TFE3, PIN4, SPG7, HES6, RPLP1, TPM4, PPBP, GHDC, RPS6, CST6, RANGAP1, MRPS6, IRAG2, ARL6IP5, DAP, SIK2, P2RY8, TMCC3, TMEM238, PEPD, RPS15A, UXS1, ZNF704, MYLK, STAG3, RHBDL2, LAMA3, COL6A5, POC1A, FZD9, ERN1, RBM47, MRPL9, ICAM5, RAB27A, CRYBG3, CD22, CLDN12, LRRC75A, SNX8, VWF, RNF19B, CERS5, CHCHD3, TAB1, SLC38A5, RPS2, CSTA, SPINT2, CHADL, PIPOX, GPX1, CIROZ, DNAL1, C17orf107, SLC5A3, TGM2, GGCT, TMEM236, PNPLA6, PLEKHN1, ADIPOR1, GPR68, BLVRB, ADM2, HIP1, DGAT2, RNASEH2A, ERO1A, INSL3, ATP5PB, RPL11, TLN1, KIF9, TROAP, CIT, BZW1, ASAP1, FAHD2B, LTBP1, SLC25A42, POFUT2, TXNRD1, SESN1, SLITRK4, MSC, NBEAL1, ARF4, PHLPP2, AK8, TMEM42, FAM13A, LONRF1, TXN2, TMEM143, HDAC4, TAB3, BTG3, COA8, FBXL5, ETV3, CKS2, HYLS1, MYD88, DUT, PABPC4, TMEM14C, GAPT, NBR1, SYT11, CXCR5, ARAP3, TRIM7, RPS24, SPPL2A, CSNK1G1, C1orf115, PTGR1, GPRC5C, NOL4L, KBTBD3, ATP8B2, SLC2A6, TARBP2, TMEM192, TMEM50A, MPP1, ARF3, LRP10, EEF1AKMT3, TMEM81, PATL1, COX7C, MTMR6, CRYBB1, NDUFB9, ACOX1, DUSP23, SRF, CLEC11A, SGPP2, CASP6, MRPL11, SRPX2, GCH1, CMBL, GOLGA2, MTARC1, PTTG1, QPRT, TLNRD1, KANK1, PIK3R3, ATP5F1D, SEL1L3, BLMH, CELF2, CD99, DUSP16, RNF130, MRPL23, ASPM, FARP1, ENKD1, SLC35F2, CYTIP, MZT2B, CDC20, RPL10, SPRY4, FGR, SNRPA, N4BP3, RB1, SLC46A1, SNED1, NDUFS7, ZNF84, ZNF30, MMP14, RPL12, NKD1, MTF1, GPR141, KDM7A, ABCC1, TREML2, MAOA, ZNF428, TMEM132A, LAD1, PIP5K1A, TLR5, ATG4C, BCL9L, PERM1, PXMP2, PLEKHG3, LAT, MTMR9, COQ4, CD209, RAB5A, LAMB1, DIRAS1, EIF3H, YES1, KPNA2, NUS1, SNRPD2, PPIF, SLC66A3, PLCB4, PTMS, PRXL2B, SIGLEC9, LMO4, GSTK1, DNAJB5, VPS51, MRPL58, GATB, SMAGP, PRKACB, DISP1, RPS4X, TMEM106A, ITPA, MACROD1, MSANTD3, BNIP3, LIN7A, IGSF6, GLIS2, FTH1, DENND3, TESK2, C1S, PHF8, RELT, NRN1, TCF7L2, CLEC12B, IFT172, CDKN2D, EEFSEC, PER3, FAF1, JCAD, TTPAL, TRIM39, PTGER4, P4HA1, TSPAN31, PITPNA, ZNFX1, KRT23, PITHD1, RPS29, TIMM8A, TANGO2, DRAM1, TMEM216, SDHA, CYBRD1, TNIP2, NSMCE4A, SIRPA, PTS, RBMS1, B3GNT9, NISCH, KLF2, CCNB1IP1, CEBPB, IMPA2, ICOSLG, VPS37C, CLEC5A, PXMP4, RPS17, ERP44, ANAPC15, EIF3L, RABL6, BMAL1, SPTLC3, DCN, PRR5L, TNFRSF9, H6PD, DDX39A, MFAP3, LSM4, FDX1, TRIP6, USB1, NACA, RPS13, CFAP68, ABRAXAS1, SNX25, FMN1, SPATC1L, PPP3CC, SMPDL3A, LIAS, SQOR, TMEM223, FAM168A, DGKH, SLC24A3, AAAS, RPL27, CTSH, CSF2RB, NUF2, FMNL3, CPEB4, PAFAH1B3, PDCD6IP, UBE2J1, ARID2, ZEB2, CIAO2A, RPP30, STRN3, PPP1R18, SLC35E3, PLXNB1, KIAA1958, KLK10, STARD9, PPCDC, UCK2, UBQLN1, ELOVL3, SPEN, H2AX, ATL1, IGSF9, DNER, AREL1, ZNF33B, SERGEF, SLC38A7, RPS15, RPL37A, RPL35, HPS5, ELL2, SHMT2, NCF2, SCARB1, RNPEPL1, HAPSTR1, CA12, BTN2A1, CARHSP1, FILIP1L, ELOA, MT1M, CRTAP, ARHGAP31, SH3RF1, NKIRAS1, SLC1A3, NSUN7, MMD, IL17RA, ZNF318, TTLL1, NAP1L1, NDUFA10, TAP1, EEF1G, SND1, UBA52, GLIS3, RPL24, SPTB, L3MBTL4, COPRS, PRKAG2, EME1, ACTR8, HARBI1, TRPA1, PCYT2, VEGFB, BAIAP2L1, KLF1, FZD2, APOOL, MACROH2A1, PFKFB2, ZNF281, TNFSF15, UBALD2, ENPP2, CFP, CHCHD6, NEURL1B, SLC67A2, NT5M, ST14, GPBAR1, ELP6, DCHS1, PHGDH, KIFC1, LPAR1, RDX, TRIM45, NCF4, SLC2A9, RERE, TMEM160, ZNF404, GAL3ST4, DPH1, NUP210, TMEM167B, PTGR3, SRC, TLK1, CXCL16, FCGR2B, MCFD2, RPL6, HSD11B1, AGTRAP, SOX5, ZNF263, FAF2, ZNF618, COX14, NPM1, FAM185A, ADGRE2, POLR2E, FAM53B, CXCL5, SH3BP5, LAMTOR4, CDR2, TTC3, CLEC7A, TNS3, CRAMP1, GPR34, TUBE1, PVR, NME1-NME2, UGP2, RIPK3, RHBDL3, CASC3, PHOSPHO1, KLHL2, MICOS13, CD200R1, ETV2, EMB, ACSL4, COXFA4, CITED2, FCER1G

Column: srep16882-s3.xls-Fig2_18_48_h-name
Caption: Supplementary Table S4
Genes (1892): HMOX1, TWSG1, KIAA1958, LAD1, ZBTB38, GGCT, RAB8B, DLEU7, ETF1, PROB1, SRPX2, MICOS13, ITGAV, NIBAN2, ENPP2, SLC35D1, COX14, CLEC12A, IGSF9, LUM, NUP85, SLC2A6, COL24A1, UBE2D1, TMEM50A, MTF1, NAGPA, CDCA7L, HIVEP1, H4C15, TFE3, DAP, CFAP68, CHST2, POFUT4, RNASET2, CRHBP, ICAM5, PCYT2, RHBDL3, BICC1, COX4I1, SAMM50, LPAR3, ARF3, PGGHG, GAREM2, CASP6, RPS5, CRACR2B, TMEM132A, IGFN1, ARL13B, ZNF263, ARL2, MRPL58, MICAL2, SRC, YAP1, TTLL3, CORO2B, FBXO9, PNKD, PJA1, RENBP, PDE4DIP, GLIS2, SLC35F6, TXNIP, NFATC3, NDUFS6, FMN1, VAMP8, MXI1, EIF2D, FBXO43, NCAPH2, CD99, DIRAS2, GATM, PPP3CC, PHLPP2, GPBAR1, SARS2, PTPRF, CATSPERG, ATXN7L3, ACTR8, ENO2, PHGDH, WNT5A, SLC5A3, NHLRC2, ANKRD18A, HADH, ALPK2, FARP1, FNTA, TLN1, PRR16, UAP1L1, UBXN11, GDPD1, HDAC4, CDKN2D, RBMS1, MRPL45, CRIM1, DISP1, NT5DC1, PPP1R18, STK35, RPUSD3, HCRTR1, C2CD4A, AIG1, DGCR6L, KCNJ5, CYBRD1, MAPK8, COL6A5, ANXA2R, RNF24, CHPF, RGS10, ATP5ME, SH3RF1, RAB3IL1, SLCO3A1, RELB, SIRAL2, BRPF3, S100A12, PTGR3, PIK3CB, TSPAN32, MARCHF3, DDX39A, NOL4L, MAP3K4, MUCL1, BPHL, ATP6V0E2, MEI1, BEST1, AFG1L, ECSIT, RPL10, CSRNP2, JAK1, CLEC6A, COQ4, ANXA9, ERP29, THBS1, MELTF, DVL2, TLR2, LMTK2, LEPROT, GLDN, ARPC1A, SNRPD2, HPGDS, FGR, TMEM37, ACAP3, PSEN1, NKG7, DTX2, DBN1, NRN1, CLTA, KCNJ15, TNS3, SYNE1, ADM2, BNC2, IRAK2, NAV2, TBCE, CCDC125, OXSR1, DENND3, MYO7A, LAMA5, RPL19, PER3, PABPC4, BAIAP2L1, RPS13, SPHK1, NOD2, TMEFF1, TOR1A, TBC1D30, MRM3, SEMA4G, CRYBG3, DNAJB5, CD22, TVP23B, CHADL, NT5E, RASSF1, GNGT2, MINK1, CENPM, ZNF30, SLC49A4, CMTM7, ANP32B, TDRD7, SOX5, PFKFB2, CD300LD, ZNF90, TESPA1, DNPEP, ME3, VRK2, STAB1, PRADC1, FMNL3, MAPRE2, BRICD5, LGMN, PTAFR, PQBP1, TGFBR1, ELP6, OSBPL5, SRGAP3, MRPL41, TBC1D4, SYTL4, TMBIM1, MOB1A, PCSK5, MRPS21, BAZ1A, OSGEP, RPL31, TRAPPC2L, ZNF428, NFATC2, L3MBTL4, ECI1, APOOL, IFNAR1, SEMA4D, GPR84, CSF2RB, ENKD1, APBA2, POLR2L, ZEB2, ZNF469, AKNA, EMILIN1, INPP4B, KRT7, SEC11A, CCDC170, UBQLN1, ZNF443, DCN, PF4V1, ARID2, JPH4, HYLS1, SMURF1, FAM185A, SIRPA, C8G, TMEM14C, TRAPPC6A, HERPUD2, SUSD6, PHF8, TNNT2, TLR1, BCL10, GPR68, ZNF318, SLAIN2, RAB33A, PIAS3, TLE1, GPRC5C, VAMP4, AAAS, DUS2, ADIPOR1, AREL1, SUCLG1, KPNA2, MIER1, HINT2, OSGEPL1, CLEC12B, LRRC32, CD14, ZNF33B, FARS2, SIT1, DIAPH1, HSD17B8, ARV1, LRP4, MZT2A, TSKU, CYTIP, TUBE1, ARMC2, MT1M, ALDH7A1, CFH, PSMC1, BNIP3, ENC1, ZBTB17, HACD1, SMPD2, SEL1L3, PON2, SEC24A, CERS5, ARHGEF2, CAMK1D, TMEM165, PPBP, AFMID, ZNF512, RPS6KB2, TRPA1, CYFIP1, DCHS1, RPL7A, ADGRG3, EFNA5, RPS11, PTPN9, IL32, MLLT11, FBL, ZNF704, EFHD2, POC1A, RAB27A, VCF2, GLRX, TSPYL5, RPS3A, CSTA, PRRG1, CDK2AP2, FMNL1, C8orf76, SETD1B, CIROZ, RPGR, RCBTB2, NREP, CHRNE, S100A9, IL1RAP, MGAM, GCLM, DOCK5, ABCA1, RPS3, PSMD11, RSPRY1, FPR1, SNX5, PRKACB, OSGIN2, ABCC1, PPM1L, CCNY, FICD, ITGB5, TFAP2A, PMPCA, ICOSLG, LIX1L, SPATA7, GCH1, SLC43A1, TMEM26, DPYD, ASPSCR1, NUMB, SKP2, PPP4R4, PDCD6IP, THG1L, P4HA1, MRC1, KBTBD3, SPTAN1, CSNK1G1, ABLIM3, ADGRE3, CCSER1, VAT1, RAI14, PLPPR3, CC2D2A, NPM1, MUC12, MAP1LC3C, RPL6, TRIM39, SERPINA1, PEX13, CYP3A5, MLST8, SLC1A3, ZSCAN25, HES6, DDB2, RAP1GAP2, MZT2B, PTMS, DIP2B, UACA, TNIK, IDH2, CDCP1, BMAL1, CD38, TNFSF15, SGF29, TBC1D9, ATL1, GLTP, CHTF18, PDGFB, KIAA0930, TPM4, ABCC5, SRF, RPS17, MTRF1, CHCHD3, TROAP, WARS2, RPS12, CEBPB, ALG11, TPST1, PRDX2, ENTPD7, TMEM223, ENTPD4, ST3GAL1, PHF21A, ADAMTSL4, FCAR, MTHFS, UQCR11, CDR2, NR3C1, UQCC5, SAMD8, PRR5L, TEDC2, RPS19, SERPINA9, SCAI, SLCO5A1, SYNPO2, HAPSTR1, IRAG2, BAZ2A, USP32, GSK3B, FAHD2B, KDM7A, CD226, TNNI1, CBX1, AMPD3, GCLC, FAM53B, GRINA, CSGALNACT1, TIMM9, EIF4B, USP6, HTRA1, GAS7, ABHD14A, ABRAXAS1, C3AR1, XIAP, TEX264, ETV3L, JAG2, RPS6, SLX4, SPRED3, ATXN1, ARL6IP5, SPIN2B, TNIP2, TIMP1, SRXN1, DRC10, AK4, TREM2, ACOD1, TIGD6, FZD9, AGTRAP, KAT2A, MANEAL, PMF1, IL2RG, CARMIL3, FYN, LY86, CD9, TLNRD1, IKBKE, SLPI, AGFG1, MBD2, CCDC78, RFFL, GPD2, FZD7, CD300LF, DNPH1, PIN4, PIPOX, CDCA3, ULK3, STX8, FAM168A, FBXL5, CTNNBIP1, EIF3E, NFKBIE, CHST11, H6PD, AZIN1, TSPAN31, ARHGAP4, ST6GAL1, SORT1, LPAR1, ARFGAP3, SLC7A5, FBXL4, RAB3A, RASGRP1, PLEKHG3, S1PR3, SCARB1, TMEM216, PKD2, TTYH1, GLYR1, HYCC2, ARHGAP31, MYLK, IGSF8, SNX25, SLC66A3, SCARF1, CCNG1, H2AX, DPCD, RPL39L, GALT, AQP3, BTG3, ZNF658, TMSB4X, MRPL9, C1orf115, UBALD2, ZBTB10, PSMG4, PLXNA1, STAU1, TREML2, PRRT2, KDM2A, EEF1G, FCGBP, LIPA, BTN2A1, PLXNB1, MMD, CHAC1, SLC43A2, ZNF655, SF3A2, MTMR6, TNFRSF4, NDUFAF8, PGD, RPL11, PITHD1, NIPSNAP2, SHROOM3, ANAPC7, ELOA, HDDC3, SMAGP, RAB40B, CLDN12, RFX2, VWA8, CILP2, PAQR7, SPRY1, FAHD2A, ACSS1, LYN, EDA, KLHL2, PTGIR, PDK1, FXR2, PYROXD2, SDC3, CCDC88C, RPL36, FDXR, ADGRG1, RPS7, ENTPD6, CYP2U1, RPS14, SCG5, RCN3, RPS27L, OSBPL7, COX6B1, ABCB8, SLC25A25, SRD5A3, UNC13A, SUV39H1, C1orf122, CKAP4, BLVRB, RHOBTB2, MAPRE3, B9D1, RPS6KA2, RPL5, NDUFV2, FUCA1, RPS29, YBX1, TRPM4, PSTK, CCL24, NAP1L4, GTF2E1, RNF19B, KCNE5, RPL7, HMGN3, S100A4, CROCC, SLC25A5, SLC2A4RG, OIP5, BRD4, EMB, AKIRIN1, JCAD, ZNF207, SORL1, LMO7, FOXRED1, CD300A, DCPH1, SLC2A9, RASAL2, MCCC1, GPR141, HARBI1, LANCL3, DDX49, CEACAM3, GPR155, RHOU, ZNF530, VPS37C, MOB3C, VCF1, CD180, MAP6D1, GOLGA2, PITPNA, TMEM143, GLUD1, PNP, POLR1D, PDGFRB, AP2A2, ADAM10, SLC33A2, MPST, CRABP1, MFSD2A, ITPR2, CD320, UBE2Z, TRIM7, PLEKHO1, ELMO2, MSL1, STN1, RPL17, SPRY4, EAF1, MAGI2, CCND3, TEDC1, CFAP58, TSC22D1, EEF1AKMT3, MEF2C, GYS1, SNRNP25, CCDC102B, GABPB1, LPCAT4, GAS6, HACL2, KIFC3, FBRS, ADCK1, MN1, KDM2B, SHB, MT2A, LMO2, AVL9, MGMT, DIRAS1, TRAF5, NECAP1, CDK10, TMEM192, CCDC61, THADA, SLC12A9, HEATR6, AOX1, DNER, FAXDC2, CENPF, PCED1B, KCNAB1, ZNF697, LMO4, VARS2, SIVA1, ATOSA, KIF22, MAOA, NF1, SERPIND1, CHN2, ST14, PMVK, SHMT2, FEZ1, KLHL28, RAB32, ZDHHC5, TDRD6, ST3GAL2, AOC1, RAB35, ATP5PB, MTMR3, CLEC5A, EIF2B1, RPS23, KIF3B, RGS18, TBC1D23, AK1, RTKN, GSK3A, QPCT, DVL3, DGCR6, DUSP23, LAMC1, TMC8, RPLP1, PDE9A, ELL2, SLC40A1, RPL13, C1RL, RPL32, ATP5PO, FAF2, C22orf39, MRO, CMIP, RPL35, RPL38, TLE4, JPT1, RAPGEF1, ITGA6, MTARC1, RPS27A, BOLA1, SLC12A6, IGF1, ASPHD2, GSTK1, AURKB, HEBP1, COL4A2, DPH1, NDUFB7, UBAP1, A4GALT, RPL37, DCPS, GLT1D1, VSIG10, RHOBTB1, SUMF2, NAA30, EMC9, TGIF1, ERAL1, RPLP2, ZSWIM4, STK17A, IDH3G, LRRC61, VPS51, VLDLR, TXNRD1, SLC2A8, HS6ST1, LRRC45, RIPK3, MBOAT7, BCL6, SMPD3, SPIDR, NPDC1, WDR62, P2RY8, EPOP, MSC, SOWAHC, CKS1B, PCCA, SLC67A2, HIPK2, COX5A, LRP3, SLC22A4, UST, RPL34, RPL27A, RNF144B, KCNQ1, CCL4L2, ADGRE2, CLSTN3, NUP210, ESPL1, ORAI2, SOAT1, PAG1, GEMIN7, ACRBP, LCP1, FDX1, TACC3, DNAJC18, ACOX1, CHCHD6, ANAPC11, PLCXD1, ZNF319, ANAPC13, CD300C, MGAT5, ATOSB, ZFHX2, H2AC19, H1-0, UXS1, LRRC75A, NCF1, LIAS, SEMA4C, NPTN, NDUFV1, ZNF281, CCDC88B, NSUN7, ARAP3, SLC35E3, IMPA2, GPD1L, SMAD9, FIRRM, TAP1, EHMT2, EIF2S3, EIF3K, LSP1, PAQR8, DAG1, MRPL23, CXCL5, CDC42SE1, SLFN13, PRKCH, NDUFB11, TWIST1, SLC9A1, SLC25A38, STXBP5, ACVR1B, CAMKK2, LCOR, FOXD3, FBLN5, CEACAM19, HECTD2, PTGDR, ZC3H6, CCL23, SH3PXD2B, SAMD14, PTGER4, E2F3, STARD9, RPS4X, PAFAH1B3, LETMD1, PPIA, VEGFB, DPH5, ARK2N, ATAD2B, CDYL, NT5M, EDEM1, RPL4, GRIPAP1, PTGFRN, UCK2, TMEM242, LRP10, RPLP0, RPS15, TNFRSF9, RILPL2, ITSN1, AIFM3, MS4A6A, SPATC1L, RNPEPL1, DHFR2, GRHPR, VWF, SLC9A9, IL6ST, NAGLU, TP53BP2, ZNF74, PLEKHN1, GLTPD2, SLC71A1, ACO1, CERKL, ZNF446, PLOD2, RPL27, RFTN1, AHR, NACA, PFN2, ATP8B2, POLB, ASAP1, SAYSD1, PYGO2, ARRDC4, ZNF521, OLR1, TTLL4, RPS24, SHLD2, CLEC17A, STK33, ADCK2, CZIB, KLRG1, BZW1, MLYCD, CD48, PIK3R3, NFS1, PLCB2, KLC2, WASL, CELSR2, TRIM45, GAPT, PDE7A, NACC1, YRDC, ELAC2, GAMT, MEDAG, NLN, HDHD5, ZNF276, RHBDL2, FERRY3, AKR7A2, ADORA3, GXYLT2, SORBS3, TMEM186, MRPL48, CES3, PAAF1, ACSL4, DGAT2, ITGA5, SLC39A14, CYBB, GASK1A, BEAN1, RPS2, SAMTOR, CADM1, SLC36A4, KANK1, AIFM2, ITGAE, NUDT1, SMYD3, MAPK14, CCDC93, ANKLE2, SETDB2, PXMP4, KPTN, GCDH, PMFBP1, SRCIN1, RPS16, SLC25A10, ZBED3, QSOX1, PXMP2, MIF4GD, CYP1B1, CIAO3, AP1B1, RNH1, ARHGEF39, ABCB6, FLI1, SPG7, GAL3ST4, SETD5, RPL26, COLGALT2, CD302, SH3BP5, PHOSPHO1, SPTLC3, PID1, CD244, RPL3, NFKBIB, TMEM160, ADAT2, DGKA, TMC6, TMCC3, TECPR2, KLF1, PTPN1, ABCG1, GCHFR, ZCCHC24, ANKRD42, SLC12A7, PNPLA1, USP36, UBE3D, EME1, FOXF1, CXCL6, MAPK12, ZFHX3, TMEM150B, MBOAT1, ZNF185, PIK3AP1, DGKH, EIF3L, C17orf107, ADPGK, HIGD2A, CDPF1, ACVRL1, RNF26, AR, JMJD6, NCOA3, ADGRA2, RPL22, RNASEH2A, RNFT2, PAPSS1, RB1, DPM3, SIK2, CUTA, SNCG, GNA15, NDUFB10, ITGB1, MACROH2A1, NUS1, CCNB1IP1, GREB1, HEYL, BMERB1, FBXW9, NCAPD2, ABHD12, LAMA3, PPP1R3E, GTPBP2, SNX20, CLN6, RNF130, C11orf86, PNMA1, COMTD1, SLC46A3, GPR153, NTHL1, LIG1, SV2B, QPRT, MACROD1, ANKRD9, SPECC1, ADK, HIP1, IGSF6, RPS15A, FLNA, PRKX, CRISPLD2, ATP5MC2, BCL9L, BHLHE41, TECR, TRIM16, RPS21, SPTB, UQCR10, EIF4EBP1, SDE2, MED13, PNPLA6, CFAP61, DGLUCY, RPL18, ATP5F1D, CASC3, COMMD9, GSAP, CAT, GHDC, PPA1, MEIS3, ZNF491, RPSA, SLC35F2, ZFYVE21, STX12, MCFD2, TANK, ERLEC1, RPS6KA4, CRACD, GTPBP6, ARID1A, PTPRJ, ZMYND10, GPR34, IQGAP3, CELF2, FAF1, AIFM1, SPINT2, B3GNT9, NRIP3, XPNPEP1, MRPL11, GGN, MRPS6, RNF145, TREM1, TMEM273, KLHDC3, RDX, KLHL5, PHYH, NUDT16, FECH, TOMM20, COPRS, TGM2, SLC27A5, CYP2S1, CCL2, ARHGAP32, ZNF519, CALM2, PTTG1, NFKB1, NEURL1B, IFT172, RNF167, SPC24, SPTBN1, COX6C, EDEM2, FTH1, MRPS18B, ERP44, SHMT1, TMEM45B, DAXX, GGT7, RORA, DYRK4, EEF2, TEAD3, IL16, MINPP1, TUBGCP2, CD36, ATP6V1H, RAPGEFL1, TNFSF8, ZFAND3, RPL18A, ZNFX1, WIPF2, KIF1B, OSBPL3, ATG4C, RPL13A, PDLIM7, GOLPH3L, EHHADH, DTYMK, RIC1, SSC5D, MAP4K1, PLCG1, GPR107, EIF3H, EML4, GNA12, RPL29, SLAMF9, SND1, FAT2, S100A8, ERMN, CHST13, ATP13A3, FAM8A1, COX5B, SLC11A2, AFF4, NKIRAS1, EPS8, ELAPOR1, DDX59, SCAMP2, PTEN, FBXW7, ITFG2, PTGER2, CLEC7A, STAG3, TXNDC16, ABHD11, CCDC152, TNFSF13, CRYBB1, TRIM13, KRT23, ANAPC15, PTPRE, HEATR9, FUZ, GATD3, CNOT4, PHF19, IL17C, ARF4, REEP4, TLR5, MAFF, ITGA4, SPRING1, SESN1, TCF7L2, NDUFA10, BLMH, IL3RA, YES1, OSBPL1A, MARCHF6, MAP2K3, MCEE, GUSB, GTPBP3, LRCH4, CIAO2A, MYADM, RAB5A, MLLT6, KIF9, AMDHD2, TJP1, IDS, CES1, HLA-DMB, ATP11A, PDE4A, VEGFC, PPCDC, CDC37, ABTB3, GATB, CHRNA10, CHID1, PPIF, ARID3B, YIF1B, TEAD2, MAOB, AP1G1, METAP1D, USP11, DYNC2I2, TMEM86A, TTI2, MEGF9, SLC28A3, VASN, GJA3, ASPM, PF4, PGAP3, SQOR, EIF3F, GARNL3, PIDD1, TMEM35B, PACS2, MRPS9, PTS, TTPAL, KIFC1, RPL37A, RPL12, TMEM236, NPAS2, GPANK1, MT1B, SLC37A2, FBXL20, SGCG, ASAP2, PPP4R1, OXA1L, CRAMP1, MFAP3, SIGLEC9, ZBTB43, CHPT1, MMP9, DUT, SLAMF8, CCL7, APPL2, AK8, PRDX5, SPAG8, N4BP3, PRXL2B, M1AP, CNIH4, PLEKHG2, NFAT5, DAB2, ABCB9, LHFPL6, YME1L1, NR1H3, TMEM81, NCF2, SLC25A42, TPST2, CDH24, TARBP2, AP4S1, CDC25B, COX7C, C1S, ACBD6, CHIC2, CAMSAP2, RNF175, GZMB, GJD3, CDC20, MSR1, FST, TRAIP, FCRL6, SH2B2, CARHSP1, ZNF84, MPC1, CST6, TM9SF4, NSMCE4A, UGP2, KREMEN1, BEST4, RBM47, SPRED2, CTSH, TXN2, RPUSD4, PYCARD, WDFY3, MGST2, CXCR5, SPPL2A, RPSA2, LSM4, ZSWIM7, RETN, RPL10A, CCDC191, MSANTD3, MARK2, COXFA4, CLEC1A, SEC16B, ILDR1, ANPEP, DENND6B, LAMTOR4, HEXIM2, FAU, FAAP24, H2AC18, ADARB1, RAB29, MXD4, ABHD15, ANXA4, NME4, PVR, NFYA, MPP1, FURIN, UBE2D2, KDM5B, DMXL2, AGTR1, FBXW5, TYMP, WWP1, ATF6, LRRK2, SNRPC, TNNI2, TMEM74B, TMEM106A, NOTCH3, SNRPA, ZNF544, RALGPS2, DECR2, RACK1, DPP7, KLF2, NDUFS7, TPRG1, FILIP1L, LONRF1, PDHB, CRKL, STRN3, IL17RA, GCNT1, UBA52, ANKMY1, TARS3, TESC, AHCY, HS3ST3B1, TESK2, SLC25A28, CMBL, LPAR2, OLFML3, FSTL3, NME2, MREG, GPX1, SPOPL, TPCN1, MAGEH1, PIK3C2B, NAP1L1, BTF3, ATP8A1, SEMA3C, ACKR3, TOP1MT, ABI3, GMDS, MMP8, RPS18, IRS2, ZNF404, DLC1, PHETA1, CFP, PARL, JAG1, OSMR, EEFSEC, CHMP5, IRAK1, EPM2A, LDHB, RERE, DPH3, RNF41, SNX10, STK17B, RPP30, PRPF3, OLIG2, NRM, FES, CD82, MCEMP1, TAB3, ARMC6, NDUFB9, POFUT2, PABPC1, RAB24, VASP, LAT, ACAT1, PIP5K1A, SYT11, SYNGAP1, PEPD, STMN1, KLHL6, CPVL, CD53, MTMR9, POLR2E, CPEB4, GSTM2, LRP12, HAGHL, GFAP, PLCB4, SNX8, IAH1, CD200R1, D2HGDH, UBXN2A, FAM13A, IL13RA1, AMZ2, NBR1, COA8, PRKCD, CD7, SIGIRR, RELA, ATN1, HSPA1L, SNED1, FZD2, ZC3H12C, SDHA, NACC2, CRTAP, CHST3, SRSF12, TMT1A, PATL1, SPEN, TLR7, CARS2, CHST15, USB1, BLVRA, PHLDA1, TTC3, THEM4, NTN1, NCF4, ZNF618, SLC2A1, PECR, SAE1, ITPR1, IL4I1, RPL24, CREB3, ACTMAP, ATP2C1, PDHX, CXCL16, THRA, RIPOR3, NUP98, MYD88, LUZP1, RPL23, CPSF1, LAMB1, INKA1, CCDC180, SLC25A6, NISCH, SESTD1, SPATA13, PIP4K2C, BCR, EYA3, SLC38A5, LYPLAL1, PLA2G4E, SLC38A7, OGFOD3, ZNF480, ADISSP, MRC2, KLK10, ASRGL1, LMNA, CDT1, NUF2, ZBTB37, UBAC2, MSH5, ABI1, ARL6IP4, CCDC150, ITPRIP, CAMK2D, RPL30, YIPF6, TNFRSF21, BCS1L, LRCH3, ITPR3, AFDN, PIMREG, ZMAT3, NDST1, TMEM167B, AZU1, NAGS, NCEH1, C9orf72, EEF1B2, IL21R, HPS5, POU6F1, NHSL2, CLEC11A, TTC7B, ALDH1A2, ETV3, TMOD3, CDC40, PICALM, DPEP2, LIN7A, SLC26A9, ELOVL3, INSL3, RTL3, EFNA1, CCDC149, ZMIZ2, HNRNPA1L2, PRKAA1, CCDC69, APP, RANGAP1, NBEAL1, HGF, REPS2, LRRC38, MAP2K1, ADORA2A, CITED2, ADGRG2, PEBP1, RPL15, RPS8, RPL23A, THAP8, TMEM238, PERM1, MIPEP, TIMM13, ZDHHC23, PLEKHM3, MT1E, RPL39, TTLL1, NPRL3, GLIS3, EPM2AIP1, PTPN18, PPP1R1A, ASB14, UBE2K, NUDT5, DRAM1, TBCD, ARRDC3, RELT, GRAMD4, SLC4A8, ALOX5AP, BCKDHB, ACP3, CA12, SMPDL3A, FADS3, SLITRK4, PTGR1, PHF1, IDH3B, FCER1G, HSD11B1, NKD1, SLC25A40, ETV2, CDK4, CMTM6, SELENOS, ZHX3, HOMER2, MMP14, PACSIN2, PHLDB1, MCMDC2, CDKN2C, BMPR2, TIMM8A, PRKAG2, FNDC3B, ZNF766, RPL8, ITPK1, POPDC3, SGPP2, BLTP3B, NDEL1, PTPN12, SLC24A3, ASIC1, ARHGAP11B, SMCO2, MBNL3, PANX2, CFAP70, CKS2, LPAR6, PROCR, ATP2A3, RABL6, AGRN, CD209, ERN1, TAB1, KLRK1, PANX1, HSD11B1L, LY6E, SLC23A2, BLNK, LTBP1, ATP11B, CRTC3, TTC7A, PILRA, RAB13, CSGALNACT2, TRIP12, DCXR, SNX24, ABCC6, GNA14, DUSP16, UBE2J1, RNF125, SLC46A1, CBY1, DOK6, ERO1A, GK5, CRIP1, H2BC11, IRF2BP2, USP6NL, EPB41L3, TMEM256, NECTIN1, TIMP2, KHK, ITPA, RPS10, SERPINE1, FCGR2B, NCOA1, TANGO2, SERGEF, CYTL1, HIRIP3, STX17, GOSR1, CIT, SLC11A1, ZNF837, ZNF365, RPS6KL1, OAZ3, RPL14, CDA, C1orf35, DNAL1, LTA, TLK1, CCL13, C21orf58, MICAL1, TRIP6, PDPN, TMEM42
